Gene lists read by software from the paper's tables and supplementary files (Rummagene). Names were converted to human gene symbols, whatever the organism studied; row order is not kept.

Genes (10): CABP1 CD83 ETFA HNF1A OASL SFMBT1 SLC16A9 SLC22A5 SLC36A2 SLC47A1
Column: BRB3-15-e70646-s001.docx-6-Gene

Paper: PMC12224038
